Paper: PMC9530560
Source: Rummagene, which extracts columns of genes from supplementary tables. Genes are given as human symbols even where the study used another organism, and not in the table's order.

Column: Table_3.xlsx-GSE58074-Gene_symbol
Caption: data, 724 genes were overexpressed and 517 genes were underexpressed ( Figure 2A and **Supplementary Table S3**)  Click here for additional data file
Genes (1212): WDR54 SYPL1 CDCA7 OCIAD2 IRF7 RRAGA TNFRSF19 HLA-E HLA-F PRSS3 C12orf57 RAB11A FAM120A MOAP1 RAB10 FZD4 HOXC13 CRABP2 NTN4 CAPN2 EIF2B2 ZCCHC12 EPHA4 ARSD GNB1 EXOC7 FBXO5 CMIP SLC30A7 GTF2B NXN CRYBA2 RHBDD3 ADSL COPA THAP10 NRG1 PRMT3 FAM53C VPREB3 HARS2 CTSL RMI2 NFE2L1 THOC6 CHMP3 DNAJB2 PEA15 H2AC11 CST6 KLF2 SURF1 PGAP2 PIGU LYPD1 ARHGDIB INF2 BORCS6 EVL CDKN1C LSM2 MAGT1 MSRB1 GSTT2B VMA22 PMPCB TST HDHD5 EXT2 BRMS1 GSTO2 IFIH1 PKM NXF1 OAT AP1M1 H2AC17 SPANXA2 ZNF280A CTSA SMIM14 LYPLA1 KRT9 ZBED2 EMP3 TP53INP2 DIP2B JAG1 CNKSR3 FLOT1 UBASH3B IL24 EIF4A2 EWSR1 TRNP1 HIP1R PRIM1 NAPRT IFI6 GPRC5A KHSRP H4C8 TTC4 CCNC RNASEK TRAM2 CCNY G6PD NIP7 LCMT2 AMTN APOD BMF GNA15 HIPK2 FBXL6 MOB4 PIM2 SNU13 SPOCD1 TENM3 CDK5RAP2 ENC1 MT1A NMB TMEM185B CALB2 FUCA1 SNAI2 RP9 TP63 LAD1 TGFB3 AKTIP ACTR1A TGIF1 SPANXD CCL26 PGD METTL5 DIS3L MARCKSL1 PTGER2 PTGFRN FOXC1 GSTO1 CCNA2 IL1RN SYT12 TIGD5 KCTD13 STX11 FOSB DUSP19 CTSK LANCL1 BCCIP PTDSS1 H2AC18 ALDH3A2 HS3ST2 ZNF503 PHETA1 SLC6A8 HMGCS1 TMEM216 NET1 TRABD SMAD6 H2AC20 MGAT5 OGFOD1 FOXA1 BCL6 SLC13A5 CRISPLD2 APCDD1L TLCD1 ASF1B OXLD1 ACTN1 HLA-DMA NEMP1 CCT3 NINJ2 RNF103 CFAP119 CDK4 COBLL1 CD70 TSEN15 ARL14 HSD17B7 ZNF488 ACSS1 SP2 NT5C FGFRL1 FADS1 SRSF6 PLEK2 FBLN1 PLCH2 POR GMFB TNFSF10 CEL HAGH MRFAP1 SLC30A3 FHOD3 S100A13 GABARAPL1 RWDD1 PLAU CRB3 ZDHHC12 SLC25A3 FBRS WDR75 RGCC HYAL1 TMBIM4 RSRP1 SRP72 HBA1 ZSWIM4 CXADR PPP1R15A NUP37 TNC SOD2 NEU1 DIO3 IFTAP RTCA ZCCHC24 KDELR2 RERE FAM222A DRG1 H3C7 TSEN34 SLC44A2 RPL13 KLF9 RAI14 CXCL10 ZNHIT6 SYNM COQ10A PXDN EXOSC8 SCPEP1 RBM38 BOP1 IRF3 CDC25B FRAT1 GPSM2 ITGB1 CCN2 PIP4K2A BCLAF1 RNF220 GCH1 RUVBL1 SYNCRIP NHERF1 IDH1 HCFC1R1 G0S2 GSN YWHAH EFHD2 ADISSP SLC49A4 TRA2B IL20RB NOL12 TMEM14B TAX1BP1 VIM EIF4A3 TRAFD1 SOCS2 LFNG MAP2K3 RHBDD2 PTPRF RAP1GDS1 SMC4 STXBP2 MRPS6 HYPK ID1 FERMT1 NDUFS4 AP3B2 USP11 CYP1B1 CCDC3 MT2A IL13RA2 GJB6 GLYR1 TBCE RRP7A MRPL15 GRN BCL2L2 SDCBP VPS29 CKB H2BC21 MAP4K2 KCTD12 TRIB3 MYOF PTGES PARP9 SCARB1 SPINT1 NELFE ZNF549 DPAGT1 IGFBP2 RNF167 MRPS18A NCKAP5L CEP19 CMSS1 TNFAIP2 XPO4 OSGEP ALPG ADD3 LAMC2 SNTB2 FBXO2 DDIT3 MRGBP UBTD1 MRPL39 FGF19 MLEC SACK1A IRX2 TRIM26 CFAP251 THBS1 PDCD4 ORC5 SDHAF2 H3C8 ADM BSG CCNE1 LRRFIP1 GAS1 PRPF19 CDCA4 HOXA5 INPP4B RDH10 PPP2R2C DHX15 CLDN7 STEAP1 CLPTM1 SMARCA4 RMC1 LDLR DPH5 CENPT CHCHD4 KDM5B XAB2 TUBB3 SHISA2 H2AC8 DPP3 NRIP3 LLPH SQLE SH3PXD2A PODXL ARC CDIP1 PLA2G15 RTKN ANO1 CDH11 SLC30A1 TNFRSF12A RNF213 TDRD7 SKP2 UBAC2 CACYBP SKIDA1 FSTL1 TMEM158 BCAR3 IGFL1 TMEM126A AKR1B10 NPRL3 H2BC11 SDF4 FOXO4 DEDD2 MED27 USP18 SEMA3E ETS1 ID2 FLNA SHBG RBM3 DLK2 GADD45B RFTN1 MALL LBH CHLSN RAC2 TPCN2 ZNHIT1 ULBP1 LHX3 MANBAL GSTT2 LAS1L HSPA2 CCL20 EPCAM ECE2 SCIN SPSB1 RPS6KA2 FAM89A H4C5 SMOX GLMN MRPS18B SLX4 MAFF SLC43A2 IER5L MIS18A NR5A1 HEATR1 TFIP11 EFNA1 TENT5C PCK2 SRPX SAPCD2 PSMA1 FAM110A SH2D5 NT5E CGB1 RPS26 PTPRK ATIC ATOSA COMMD7 LSM10 HAUS7 HNRNPR COL22A1 DPYD ETFRF1 SAMD9 PGAM1 EPOP DOLK GSTM3 GLDC PHLDA1 ZIC2 RPL9 PLPP1 TIMCC MAP1LC3B H3C10 SDC4 C10orf67 CRELD2 GFI1 ARID5B ASAP2 TRAPPC3 RRAS SLC25A22 MAP3K20 CLCC1 MTFP1 PFAS RASA1 CTSF CNIH1 PTGES2 PNPLA2 R3HCC1 CHMP4A RPL21 DAPK1 CYTH3 COQ8A ALDH18A1 PTBP3 ANXA8 GPX1 PLAT RAB5B SNX6 C1QTNF6 TM9SF4 RBM18 ERAP2 H4C14 C1orf174 RAB24 CNOT3 KLHL29 SH2D2A LPXN C6orf62 MRPS10 KCNK1 MRPS2 PINK1 ELF3 FAAP100 DUSP14 PMEPA1 NAA38 CDK6 NEFH GDF15 CRY1 CXCR4 GGPS1 CSF2 H2AJ ERCC5 LAMA3 SLC7A8 HFE CENPV RAD9A CFAP20 EEIG1 NDUFV2 DFFA PTPN6 KCNH6 AHNAK2 TTLL11 UBFD1 DUSP28 DLL1 SERPINI1 PTPRE COP1 H2AC25 TSLIG3A CLDN12 HES1 PYCARD DCXR PARP1 PARN HLA-B B3GALT6 PDXK MRPL17 PLAAT4 RTTN CEBPA PITHD1 PPP2R3C TENT5A HSPB8 SLC41A1 NCK1 CLIC3 FAM43B ATP5MK ACTB CRIP1 MDK NT5C3A EXOSC9 MED20 NINJ1 ARID4B CSPG4 HERC5 DLX3 CA2 CPA4 EMC3 SLC25A4 FLAD1 HBA2 AK3 NUDT16L1 CENPA PCED1A ANKRD11 KIFC2 CHCHD7 RAB22A CXXC5 MPZL2 H3C11 RBM42 ZNF22 ITM2C S100A3 MAPKAP1 E2F2 GABRE SPANXA1 STX5 EGLN2 NSMCE4A BAMBI APLP2 BRD3 TFPI IGFBP7 TCEAL8 BTG1 TP53I3 STMN3 KCNS1 CLDN9 MFGE8 S100A4 ATL1 RGS2 OLR1 KLHL12 ARHGEF17 GJB5 TXNRD1 SCG5 MRPL42 PPM1F PHLDB1 MCOLN1 RPS7 PRADC1 TSC22D1 NOL7 RAET1G MMP7 ADIRF ZDHHC6 ZNF69 STK39 EEF2 ABCC5 PTPMT1 CAV2 FBXO32 OVOL2 SRSF10 FMC1 FBP1 UBXN4 RBM47 PIK3R2 ARL6IP1 SH3BP5L CHST7 KHDC1 CCDC9B TFAP2C DEF6 SLC44A3 ATPAF1 CYSRT1 MRPL3 SNRPB TMEM204 EID2B CASP7 EPOR RASD1 NR2F2 C11orf96 VASN ATG2A KRT8 MCCC1 LPP RFX1 E2F4 GPNMB LTB MPC2 HOXD1 SSR1 GPX4 ILF3 ACE2 VEGFB ZMYND15 ZNF394 ZW10 S100A2 NLGN2 ARMC5 TTC13 BTG2 UROD ARPC5 RAD23B ALDH7A1 COQ3 KRT80 SORL1 ALPP CBR3 GTF3C6 IMP4 GTF2F1 BSDC1 DYNLT2B TBC1D7 HIGD2A EIF3CL ANXA2 SPANXB1 PTMS SCNN1A IL1A TK1 ISG15 SYT7 H3C13 SLC25A25 ITGA2 MT1E UGP2 MAP1LC3A NDUFA2 PITRM1 SRPRB PCNP SLC7A1 SERPINE1 DUSP5 CFB SLC9A1 PITPNM1 ACAA1 PAK1IP1 EXOSC2 TGFB1I1 DCAF15 CRTAC1 STAT2 CCM2L SOWAHC PWP1 GRB7 ZCCHC17 SLC37A4 NARF DNAJA4 SYNC ACLY LAMP3 HNRNPA0 FAM50A HSPB3 FOXQ1 KDELR3 ADK DUSP1 DUS2 TUBB2A SYVN1 PTK2 ADAM19 TOR1B RAN IL12A MAFB ALKBH6 STC2 RNF39 BASP1 RFC4 POLA2 GPX8 GALR2 PTGR1 LCP1 ELOC SPATA20 FLRT2 SOX18 MYLIP TNFSF9 ABTB2 RNF181 BMS1 TMEM134 NCK2 CCNF ELP6 CARD10 CTSD GLUD1 DRC10 ODAD3 MRPS21 BAIAP2 GORASP2 FZD9 SLC44A1 PI3 DHDH CNPY4 MXD4 IFI30 CDT1 IRAK2 TBX2 FADD HACD1 ANGPT2 TPM2 AFTPH CSRP2 TSC22D3 BOD1 MAPKAPK3 CTSV CERK AQP3 IL6 RASIP1 ENDOG GRTP1 HDDC2 H3C4 MYH9 DHRS3 PUS7 MYO1B TENT5B MRPL21 SAT1 DEK HBP1 RARRES1 PHKG2 IFI44L CDK2AP2 RBMS1 CREG1 PDPN ENO3 FOLR3 ABHD3 IBA57 NADSYN1 AFAP1L2 ABCA1 FAM107B TIMP2 CDKN1A NAT10 CYP27B1 NKX2-2 PRORP DMWD TMEM140 POLR2A SUPT4H1 TMEM138 CABLES1 SPOCK1 DISP3 ABHD5 SEPTIN5 CCNB1IP1 DBN1 RPAIN TDP1 IMPA2 CABYR ARL2BP PSMG1 HELZ2 GTF3C5 ZMYM6 ATP6V1E1 CORO6 HNRNPA2B1 TIPARP LRATD2 DAGLB REEP5 GLRX NTF3 CD14 ACADVL NAE1 LAMP2 COA3 GLA TAF10 OTUB1 OGDH MIMS2 FOS NPM3 PPFIBP1 SFXN4 POLR3B RPL7L1 TYMP PLOD2 IFIT3 TUBB TACC3 CNBP MSX1 ANK1 UBALD1 E4F1 DNAJC22 EFHD1 NDUFC1 OVOL1 CDC25C TGM2 ZMAT3 ATF3 LYAR CCND2 KRT6B ING2 EMG1 PPL DKC1 PATL1 ANXA3 RNF19B MRPS12 CLTRN MYL5 AAMDC GJB4 DBI UBALD2 TBCC CTSB KIAA2013 H3-3B KRT13 FAF1 SOX8 AXL CEMIP2 ALKBH2 CSRNP2 DSC2 WFDC2 HGS BRAT1 RCE1 SPOUT1 SOX9 FLRT3 PIMREG KHDRBS3 PRDX6 SUV39H1 FLNB ENTREP3 CSAD ZNF839 CNFN CITED2 PTHLH RHBDF1 SAMM50 SPANXC MICB CD9 F3 ULBP2 TMUB2 TIMM21 HADH SLC39A3 BAIAP2L2 SPC24 BOLA3 ASS1 MTERF3 ACTA2 ITM2B CDIPT MAP3K11 SAAL1 HS3ST3A1 GCSH RTP4 BIK ZMAT5 STX2 SLU7 NUTF2 AP1S2 JUP RND1 CXCL16 PPP1CC TRIM21 DNAAF19 HAPLN3 NECAP1 MRPS17 FRAT2 ANXA2R CCNO ZSWIM8 NFIC CENPB TMEM154 CRACR2B TWIST1 COA4 ZNF362 PTPN11 BHLHE40 UCP2 SNRNP40 KIZ PHF19 ING1 HTATIP2 COA8 KIAA1191 MAD2L1BP ABHD15 EPRS1 ZYX HNRNPD UCK2 TTC27 VWF KRT3 CKS2 APOL2 MGP AGO2 FZD7 TICAM1 FST EIF3M FN3KRP RHOBTB3 MAP3K7CL GRIN1 CEP20 LGMN NPTX1 NPIPB5 CDKN2B IFIT2 ATF5 AMY1A TSPYL2 EIF4G2 ABCD1 BCKDK SERTAD1 ZSWIM3 CARD19 ARAF RIDA MMP9 OASL BCL2L1 BORCS7 PTGS2 SERPINB1 H2AC6 HBEGF HNRNPH1 EIF3A LYN PSMD14 RHOQ DCBLD2 BNC1 ISYNA1 AGPAT2 NIPAL3 POU3F1 VAV3 SLPI CLDN1 AVPI1 EPHA2 SRSF1 TMEM45A CHMP1B SF3A3 TOMM20 AKR1B1 PPP1R3C GPX2 TMEM209 IFIT1 PLSCR3 DDIT4L TMEM60 FURIN IMPDH1 CCM2 CAB39 BCL11B SLC4A11 UBE2E2 PAFAH1B1 SLC16A3 FAM234A CBX4 SLC25A1 ATAD3A CLCNKA UBL5 OSTC COMP TGFBR2 EPHX1 MMADHC DTD1 EXO5 H2AC19 LPCAT3 FKBP14 FGFR3 GBX2 INPPL1 KREMEN2 INSM2 ANKRD37 UBE3B CASP1 EOMES ECT2 CGN TUBB2B RBM14 ADGRG1 ACTG1 SLC25A43 TUBA4A MELK RPL22 AGR2 BCAT1 NCS1 PTOV1 MGLL MTSS1 GPS2 TRIP13 C1orf116 PNP GADD45G ESPN GSK3B ZBTB43 YPEL5 ATP1A1 TSPAN5 MYH10 PPA2 MOK MLF2 PDCD2L ADAP1 FEZ1 HOOK2 PARP14 TMEM171 IL1B VEZT SLC16A10 RAB7B FAM241B CCNA1 HES2 RPP25 CDC26 ZCCHC9

Column: Table_3.xlsx-Common_Genes-Common_elements_in_TCGA_GSE23558_GSE58074; Table_3.xlsx-Common_DGEs-Gene
Caption: data, 724 genes were overexpressed and 517 genes were underexpressed ( Figure 2A and **Supplementary Table S3**)  Click here for additional data file
Genes (168): OCIAD2 STC2 PTGS2 MICB USP18 FLRT3 IFIT2 ARL14 MYO1B LAMC2 ECT2 IFIH1 TK1 CTSL PDPN SLC16A3 CCNF BNC1 CLIC3 TNFRSF12A CXCL10 RTTN KHDC1 ANGPT2 BRMS1 SERPINB1 MARCKSL1 PTGFRN CYP27B1 FOLR3 FERMT1 ITM2C DCBLD2 MSX1 NRIP3 PGD CDH11 CCNA2 CRTAC1 RND1 SCNN1A SCIN RTKN MMP7 AGR2 DDIT4L ACTN1 IFI6 MMP9 FOXA1 KRT13 CRYBA2 NCS1 FADD CCL20 CDC25B RAC2 SERPINE1 LAMA3 RUVBL1 APCDD1L SPC24 SH2D2A PTHLH APOD IFIT3 CGN PPP1R3C SKP2 TENM3 ALPP TACC3 ETS1 TYMP DLX3 APOL2 SEMA3E BAIAP2L2 SAMD9 CDC25C CTSK CABYR CDCA4 SPOCD1 CSF2 IFIT1 CRISPLD2 IFI30 CCM2 IL12A SCG5 CNFN INF2 KRT3 COQ8A CENPA HLA-F HAPLN3 TNFRSF19 OASL SLC25A22 BCAT1 CLDN7 GJB4 FST MGLL C1orf116 NRG1 RTP4 BOP1 KREMEN2 PLAU RFC4 CDK6 EXT2 IMPDH1 MRGBP IFI44L PTPRK CAV2 IER5L IRF7 CYP1B1 SNAI2 MT2A TNFSF9 IL24 CARD10 LBH FBXL6 HLA-B WDR54 RBM47 TRIP13 ABCD1 MGP PARP14 FEZ1 CDT1 LYPD1 HSPB8 POLA2 IL1RN TNC SH2D5 TP53INP2 KHDRBS3 CSPG4 NT5E ISG15 NTF3 CKS2 ANO1 PLOD2 HOXA5 PRSS3 TUBB ASF1B TP63 PPL TRIB3 MT1A CA2 CTSV TUBB3 PLEK2 MELK HOXC13

Column: Table_3.xlsx-Cox-PH_value-Gene
Caption: data, 724 genes were overexpressed and 517 genes were underexpressed ( Figure 2A and **Supplementary Table S3**)  Click here for additional data file
Genes (78): PDPN BOP1 RFC4 IRF7 CRYBA2 NRG1 RTKN CABYR CCNA2 MELK TNFRSF12A IER5L KHDC1 CENPA NT5E IFIT1 IFI30 PGD HSPB8 CDC25C LAMA3 CRTAC1 SERPINE1 SCNN1A APOD C1orf116 ACTN1 CLIC3 CRISPLD2 PARP14 CARD10 RND1 MMP7 ARL14 CGN ASF1B PTGFRN BAIAP2L2 IL1RN CXCL10 SPC24 CKS2 TP63 TNFRSF19 PTGS2 CDT1 IFIT2 MGLL PLAU LBH TACC3 IFIH1 CCM2 FERMT1 FLRT3 FADD IFI6 ISG15 PTPRK TK1 TENM3 SLC16A3 PPL EXT2 ALPP RUVBL1 RTTN MARCKSL1 CSF2 ECT2 CDH11 BNC1 PTHLH CYP1B1 CTSK NCS1 NTF3 FST

Column: Table_5.docx-0-Random_Forest_RF
Caption: from RF, whereas seven genes were predicted by PLS (a total of 16) ( **Supplementary Table S5**)  Click here for additional data file
Genes (10): IFI6 BOP1 CCNA2 TENM3 SERPINE1 PLAU BNC1 RND1 RTKN NCS1

Column: Table_5.docx-0-Partial_Least_Square_Regression_PLS
Caption: from RF, whereas seven genes were predicted by PLS (a total of 16) ( **Supplementary Table S5**)  Click here for additional data file
Genes (10): CCM2 CCNA2 PDPN PGD CKS2 NTF3 TNFRSF12A CRTAC1 PLAU CYP1B1
